Paper: PMC5896562 (part 46 of 67)
Gene lists read by software from the paper's tables and supplementary files (Rummagene). Names were converted to human gene symbols, whatever the organism studied; row order is not kept.

Column: NIHMS882515-supplement-Supp_Table_4.xlsx-GSEA_Genesets_Analyzed-ATP5J
Caption: to annotate differentially enriched biological pathways (Fig. 2b, c, Extended Data Fig. 4, and **Supplementary Table 4a–f**)
Genes (632): ABAT, ABCA2, ABCB6, ABCC10, ABCD3, ABHD2, ACAA2, ACKR3, ACOT9, ACSL3, ACVR1, ACVR2A, ADNP2, ADORA2A, ADORA2B, ADRM1, AEBP1, AGAP1, AGTPBP1, AKAP9, AKT1, ALDH5A1, ALKBH4, AMD1, AMDHD2, AMOTL2, ANAPC10, ANGPTL4, ANKRD10, ANP32A, ANXA1, AP3M1, AP3S1, AP4M1, APBB2, APMAP, APPBP2, ARF4, ARHGAP12, ARHGAP17, ARHGEF7, ARMCX6, ARNT2, ARRB1, ARSA, ARSI, ASB9, ASF1A, ASF1B, ASPH, ATF3, ATF4, ATF5, ATIC, ATP1A1, ATP6V1F, ATP6V1G1, ATP7A, AVL9, AZGP1, AZIN1, B4GALT1, B4GALT2, BANF1, BBS4, BCAP31, BCL2, BCL6, BICD1, BLMH, BPTF, BUB1, C10orf88, CAB39L, CALM2, CAP1, CAPNS1, CARD10, CAT, CAVIN1, CCDC28A, CCNT1, CD68, CDC20, CDC25A, CDC25C, CDC27, CDC42, CDK1, CDKN1A, CDKN2A, CDKN2C, CDKN2D, CDKN3, CEBPD, CEMIP2, CENPF, CEP120, CEP162, CGREF1, CHAF1B, CHFR, CHMP2B, CHST12, CHTOP, CITED1, CKAP2, CLCN5, CLDN7, CLIP4, COL4A6, COLEC11, COPS8, COX7A2L, COX7C, CPNE3, CPT1A, CRABP2, CREB1, CS, CSE1L, CSNK1D, CSTPP1, CTHRC1, CTNNAL1, CTSC, CTSH, CUL2, CUL4A, CXCL16, CXCR4, CYP1B1, CYP2J2, DAB2, DDIT3, DFFA, DFFB, DGKA, DGKG, DGKI, DHCR24, DHCR7, DHX40, DIPK2A, DLG1, DLL3, DNAJC1, DOK5, DOP1B, DPP3, DPY19L3, DSC2, DSCAM, DST, DTL, DTWD1, DTYMK, DUSP1, DUSP22, DUT, DYRK1A, DYRK2, E2F3, EARS2, EEA1, EFNA4, EIF2B4, EIF2B5, EIF2D, EIF3A, EIF5A, ELMO1, EMG1, ENO2, EPHB3, ERAP1, ETS2, EXOSC9, EXTL3, F3, FADS1, FAM110C, FAM117A, FANCG, FBLIM1, FBN1, FBXO15, FBXO22, FLYWCH1, FNBP1L, FOSL2, FUCA1, G3BP1, GADD45G, GALNT10, GAS7, GDF10, GFOD1, GGA1, GIT1, GJA3, GK, GLA, GLRB, GLTP, GNG10, GOLT1B, GPC2, GPM6B, GPR137B, GPSM2, GRAMD4, GRB10, GRWD1, GSDME, GSN, GSS, GSTP1, GTF2B, GTF2H4, GTPBP1, GYPC, GYS1, H1-10, H2AC13, H4C9, HAS2, HBE1, HCCS, HDAC11, HDAC4, HDAC5, HDAC7, HECTD1, HEG1, HES1, HES6, HIF1A, HK2, HLA-DPB1, HMG20B, HMGCL, HMGN4, HMOX2, HNRNPU, HOMER1, HOOK2, HOXA10, HSD17B6, HSF2, HSPA9, HTT, ICAM1, IGF1R, IGF2R, IGIP, IL27RA, INPP5A, ISG20, ITGA2, ITGAV, ITGB1, ITGB1BP1, JUP, KALRN, KCNQ5, KDM5B, KIAA0513, KIF2C, KIT, KLF6, KMT5A, LAGE3, LAMA2, LAMP2, LAPTM4B, LCAT, LDLR, LEMD3, LETM1, LIN54, LMAN2, LMAN2L, LMO7, LPAR4, LRP6, LTBP1, LUC7L3, LYSMD4, MAGED1, MAP3K11, MAP3K13, MAP4K5, MAPK3, MAPK4, MARCKS, MARS2, MCAT, MDFIC, MECOM, MED13, MEF2C, MET, METRNL, METTL21A, MFHAS1, MGAT5, MGP, MICALL2, MLEC, MMD, MOB1B, MOCS1, MRPL20, MRPL23, MRPL28, MRPL40, MRPS18B, MSH2, MSN, MT1E, MTCL1, MTHFS, MTREX, MUTYH, MX1, NACA, NACC2, NATD1, NAV2, NCAM1, NCK1, NCOR1, NCOR2, NDC80, NDE1, NDRG4, NDUFA2, NDUFA8, NDUFAF5, NDUFB3, NDUFB9, NDUFS1, NEK7, NFIL3, NFKB2, NFX1, NICOL1, NIPBL, NIPSNAP2, NKX2-2, NMT1, NPC1, NPEPPS, NPR3, NR3C1, NRBP1, NRCAM, NSMAF, NUDT5, NUFIP2, NUP153, NUP62, NUP85, OAS1, OR1E1, OSBPL8, OXSR1, P2RY1, PACSIN3, PAFAH1B1, PARP6, PCBP4, PCCA, PCDH9, PCGF5, PCNA, PCYT2, PDCD10, PDCD11, PDE4DIP, PDE7A, PDK4, PEX1, PEX10, PEX11B, PEX6, PFDN1, PGM1, PHB1, PHF5A, PHLDA1, PHOSPHO2, PIF1, PIGB, PIGP, PIK3R2, PKDCC, PKM, PKP2, PLAUR, PLCB1, PLCE1, PLEKHA2, PLIN2, PLXNB1, PLXND1, PMAIP1, PMM1, PNISR, PNRC1, POLK, POP7, PPARA, PPARD, PPIA, PPIB, PPP1R2, PPP2R1B, PPP2R2D, PRDX1, PRDX2, PREX1, PRKAR1B, PRKAR2A, PRKCA, PRKD3, PRMT7, PRNP, PROM1, PRPF40A, PRPF6, PRR11, PRR16, PSMA4, PTCD3, PTPRE, PTPRK, PTPRS, PXN, RAB1B, RAB35, RAD17, RAE1, RBBP4, RBCK1, RBM10, RBM3, RCC1, RDX, RELA, REPS2, RER1, RESF1, RFC3, RGMB, RGS12, RHOC, RHOT1, RHPN1, RIT1, RNF144B, RP2, RPL22, RPL30, RPL37A, RPL5, RPN1, RPS12, RPS15A, RPS6KA1, RPSA, RPUSD3, RRAGD, RTKN, RUNX2, S100A10, SCD, SDCBP, SDF2, SELENOH, SEMA3G, SERBP1, SERPINF1, SETD1A, SF3B4, SFRP1, SHE, SIAH2, SIGMAR1, SKIC3, SLC1A1, SLC25A12, SLC25A13, SLC25A21, SLC25A35, SLC26A2, SLC2A3, SLC31A1, SLC35C1, SLC35D1, SLC36A1, SLC7A1, SLC7A11, SLC7A2, SLC7A5, SLC7A6, SLC9A1, SLFN13, SLIT1, SMAD4, SMARCA1, SMARCC1, SMARCE1, SMC2, SMC3, SMG5, SMTNL2, SMYD3, SNAPIN, SNRPD2, SNTB2, SNW1, SNX2, SOCS2, SOS1, SPINT1, SPON1, SREBF1, SRGN, SSR3, SSU72, SSX2IP, ST6GAL1, ST6GALNAC2, STAT2, STAT5B, STC1, STK38, STK38L, STUB1, STXBP1, SWAP70, SYDE1, SYN3, SYNJ2, TAF9, TAP1, TBC1D2B, TBC1D30, TBCB, TBL1XR1, TFAP2A, TFB2M, THBS2, THRAP3, THYN1, TIA1, TIMELESS, TIMM17A, TIPE1, TM7SF2, TMED3, TMEM123, TMEM184B, TMEM68, TMLHE, TMOD1, TMX1, TNFSF9, TNS1, TOM1, TOMM34, TOP1, TOP2A, TPD52L2, TPM2, TPT1, TRIM27, TRO, TSC1, TSKU, TSPYL1, TSR1, TTLL4, TTLL7, TTYH3, TWF1, UBB, UBE2A, UBE2C, UBE2E2, UBL4A, UBLCP1, UBQLN4, UCK2, UGT8, UMPS, UQCRC2, USP1, UTP25, UTP4, UVRAG, VAMP1, VCP, VCPKMT, VEGFA, VEZF1, VWF, WDR45, XPA, XPO1, XRCC4, YWHAH, ZBTB18, ZBTB22, ZBTB48, ZCCHC24, ZER1, ZFAND1, ZIC4, ZMIZ1, ZMYM2, ZMYND11, ZNF235, ZNF274, ZNF593, ZNF621, ZNF654, ZNF746, ZNF91, ZW10

Column: NIHMS882515-supplement-Supp_Table_4.xlsx-GSEA_Genesets_Analyzed-NDUFB9
Caption: to annotate differentially enriched biological pathways (Fig. 2b, c, Extended Data Fig. 4, and **Supplementary Table 4a–f**)
Genes (624): ABCB6, ABCC1, ABCC4, ABCD3, ABHD14A, ABL1, ACACA, ACAD10, ACSS2, ACTG2, ACVR1, ADAM12, ADAMTS15, ADD3, AGFG2, AGPAT2, AIFM2, AK3, AKT2, ALAS1, ALDOA, AMBRA1, ANKRD10, ANKRD37, ANKZF1, AP1B1, AP3D1, AP4M1, AP4S1, APAF1, APBA2, APEX1, APLP2, APOO, APPBP2, ARFGAP1, ARFRP1, ARG2, ARHGAP11A, ARHGAP19, ARHGAP23, ARHGEF2, ARID1B, ARIH2, ARL2BP, ARLN, ASAH1, ASF1B, ASS1, ATF4, ATG4A, ATP10B, ATP13A3, ATP2B1, ATP6V0D1, ATP6V1B2, ATP6V1C2, AZGP1, AZI2, B4GALT1, BAX, BBIP1, BCAR1, BCAT1, BCKDHA, BEX1, BIN3, BIRC3, BMP2K, BMPR1A, BRCC3, BRD8, BRSK1, BTG1, BUB1, BUD31, C18orf21, C1GALT1C1, C21orf58, CALM3, CAP2, CASD1, CASK, CAVIN1, CC2D1B, CCDC15, CCDC152, CCDC47, CCDC88A, CCNA2, CCNB1IP1, CCNB2, CCND3, CCNG2, CCT5, CDC42, CDC45, CDH1, CDK12, CDK13, CDK17, CDK8, CDKN1A, CDKN2A, CDKN2B, CDKN2C, CDKN3, CEBPG, CECR2, CENPE, CENPF, CHTOP, CIT, CKMT2, CKS2, CLASP2, CLIP1, CNOT3, COCH, COL3A1, COL4A5, COL5A2, COQ2, COXFA4, CPEB1, CREB1, CREB5, CRISPLD1, CSNK1G2, CSPG4, CTC1, CTNS, CUL4B, CUX1, CYB561, DAB2, DBI, DCK, DCUN1D4, DDIT4, DDX18, DDX20, DEDD, DEK, DENND4C, DGCR6, DHCR24, DNA2, DNAJC1, DNAJC15, DNMT3B, DNPEP, DOT1L, DPF2, DPY19L2, DPYSL3, DSC2, DSE, DSG2, DTX3, DUSP5, DUSP7, DYNC1LI1, DYNC1LI2, ECI2, EDRF1, EEF2K, EGLN1, EHMT2, EIF1B, EIF2S2, EIF3H, EIF4G1, EIF5A, ELOA, ELOB, ELP5, EMC9, ENPP1, ENPP2, ENSA, EP300, EPS8, EPS8L2, ETFB, ETNK1, ETS2, EXO1, EXTL3, FCHSD1, FERMT2, FGD3, FGF12, FGFR1, FIP1L1, FKBP1A, FLNB, FNTA, FOXF1, FOXO1, FOXO3, FRZB, FUBP1, FURIN, FYN, GAB2, GABPB2, GADD45B, GALT, GAMT, GCHFR, GDE1, GLMN, GLRX, GMNN, GMPS, GOLM1, GPRC5B, GPT2, GPX1, GRHPR, GRK2, GRK6, GTF2E1, GTPBP1, GTPBP2, H2AC13, H2AC6, H2AZ1, HAUS8, HBG1, HCLS1, HDAC3, HDAC5, HDHD2, HIGD2A, HNRNPA3, HPS4, HSP90B1, HSPA13, HSPA1A, HUS1, ICAM2, ICMT, ID4, IDI1, IFI35, IFIT1, IFITM2, IFITM3, IGBP1, IL10RB, IL23A, IL4R, IMMT, INSR, IRF2, ITGA1, ITGB1, ITM2C, IVD, JMJD1C, KANK1, KAT2B, KAT8, KCNJ14, KCTD15, KHDRBS1, KIF14, KIFC1, KIN, KIT, KLF6, KLHDC8B, L3MBTL3, LAMA4, LAMB2, LAPTM4A, LDLR, LEPR, LGALS8, LGR4, LIF, LMAN1, LPAR2, LPGAT1, LPL, LRAT, LSS, LY6E, LYPD3, LYPLA1, MACO1, MADD, MAFF, MAGEB2, MALT1, MAN2A2, MAPK10, MAPRE2, MATN4, MCOLN2, MCOLN3, MCUB, MDM2, MDN1, MED30, MET, METTL9, MFGE8, MGAT5, MGME1, MIA3, MICB, MIS12, MLLT3, MMS19, MOBP, MORF4L2, MPZ, MPZL1, MRPL12, MRPL15, MTA3, MTHFD1L, MTHFD2, MTHFD2L, MTR, MYCBP, MYLK, MYO10, MYO16, MYO6, NAMPT, NAV2, NCKAP1, NCOR2, NDC80, NDE1, NDRG4, NDUFS2, NDUFS4, NEK2, NELL2, NEMF, NF1, NFIL3, NLRC5, NOPCHAP1, NPEPPS, NQO1, NR0B1, NR2F2, NRGN, NRP1, NRTN, NT5C3B, NTAN1, NXN, OR1E2, ORC1, OSMR, P4HA1, PA2G4, PACSIN2, PAIP2, PAM, PARP1, PCF11, PCLAF, PCYT1B, PDCD2L, PDSS1, PER3, PEX1, PEX13, PHF5A, PHLDB1, PIGA, PILRB, PINK1, PJA1, PKD2, PKMYT1, PLD1, PLEKHB2, PLIN2, PLK1, PLK2, PLPBP, PLS1, PNPT1, POSTN, PPARD, PPFIA1, PPIL6, PPOX, PPP1R11, PPP2R2A, PPP2R5D, PPP3CB, PRCP, PRICKLE1, PRKAR2A, PRKAR2B, PRKCA, PRKDC, PRKX, PRMT5, PRSS23, PSAT1, PSMB10, PSMC6, PTGR1, PTN, PTP4A1, PTPN1, PTPRG, PTPRK, PTS, PTTG1IP, QDPR, RAB40C, RAB8B, RABGAP1, RABIF, RACGAP1, RACK1, RANBP9, RAPGEF4, RB1, RBM14, RBM34, RBM4, RBMS3, RCBTB2, RDX, RELA, RELB, REP15, RFC4, RFX7, RGS19, RHOB, RHOG, RIPPLY3, RND1, RND3, RNF25, RO60, ROBO1, RPL13A, RPL22, RPL27A, RPL36, RPL37A, RPL6, RPP30, RPS16, RPS23, RPS29, RPS6KA3, RRM2, RRP7A, RTN4, RTP4, RUBCN, SAR1A, SCD, SCG5, SEC16A, SEC23B, SEC24C, SEMA4B, SEPHS1, SERBP1, SERPINH1, SESN2, SFMBT1, SH3BGR, SHC1, SHOX2, SIRT4, SIRT6, SLC19A1, SLC19A2, SLC1A5, SLC22A15, SLC22A4, SLC24A1, SLC25A1, SLC25A11, SLC25A20, SLC25A44, SLC25A51, SLC29A1, SLC2A4, SLC2A8, SLC3A2, SLC46A3, SLC48A1, SLC9A6, SMAD7, SMARCA2, SMARCD1, SMC2, SMG1, SMG7, SMTN, SNRPD2, SOCS3, SOCS5, SOD2, SORBS1, SORL1, SOS1, SOX7, SPHK1, SPP1, SQOR, SREBF1, SREBF2, SRGAP1, SRSF2, SRSF3, SSPN, SSR2, STAT3, STEAP3, STK16, SYNE1, SYNRG, TAF1, TAF10, TAF1A, TAF2, TAF7, TAPBP, TASOR2, TBCA, TBP, TCF12, TCFL5, TCOF1, TCTN2, TFAM, TGIF2, THOC2, THY1, TIA1, TIFA, TIMCC, TIMELESS, TIMM44, TIMP3, TLE4, TLNRD1, TMEM184C, TMEM237, TMEM50B, TNRC18, TNRC6B, TOB1, TOM1L1, TOR1AIP1, TP53, TPM1, TPMT, TPR, TRAF3, TRAIP, TRAP1, TRIM33, TRIM37, TRIM4, TRIP6, TRNT1, TSPAN7, TTC13, TUBE1, TYMP, TYW2, UBE2E1, UBE2G1, UBE2K, UBE2N, UBE2O, UBE2W, UBN1, UBQLN2, UCHL1, UCP2, UGT8, UPF1, UPP1, UQCR10, USF3, USP1, UST, VASH1, VCAN, VCP, WWP1, WWTR1, XPO6, XRN2, YAF2, YJU2, YWHAG, ZBTB21, ZBTB35, ZBTB48, ZC3H12A, ZC3H18, ZC3H6, ZCCHC24, ZFP37, ZMIZ2, ZNF140, ZNF182, ZNF540, ZNF593, ZNF91, ZNRF3

Column: NIHMS882515-supplement-Supp_Table_4.xlsx-GSEA_Genesets_Analyzed-HSD17B10
Caption: to annotate differentially enriched biological pathways (Fig. 2b, c, Extended Data Fig. 4, and **Supplementary Table 4a–f**)
Genes (612): ABCA3, ACACA, ACAD10, ACAT2, ACLY, ACP5, ACTR2, ACVR1B, ADAM22, ADH5, ADRA1A, AEN, AFTPH, AGA, AGFG2, AGPAT5, AHNAK, AIFM1, AK3, AK9, AKAP1, AKAP12, AKIRIN2, AKT3, AMT, ANAPC5, ANG, ANKRD40, ANP32B, AP1G1, AP4S1, APBA1, APBB2, API5, AR, ARC, ARF4, ARHGAP10, ARHGAP12, ARPC1A, ARPC2, ART3, ATF3, ATF7IP, ATP1A1, ATP7A, B4GALT1, BACE2, BAG2, BAIAP2, BAMBI, BBOX1, BBS2, BCHE, BCL10, BEST1, BIRC2, BMP2K, BNIP3, BPTF, CAAP1, CALD1, CANT1, CAPG, CASP9, CAT, CBY1, CCDC57, CCNB2, CCND3, CCNF, CCNL1, CCT5, CD200, CD2AP, CD36, CD9, CDC27, CDH2, CDK10, CDK7, CDKN2C, CDYL, CENPC, CENPF, CENPM, CENPU, CEP170, CERK, CFL1, CHAF1B, CHI3L2, CITED2, CNPY2, CNTN1, COG2, COL18A1, COL6A2, COPB2, COPE, COTL1, CPAP, CPM, CPNE7, CREB3L2, CRIP1, CSNK1D, CSPG5, CTDSP2, CTDSPL, CTNNBL1, CTSD, CUL4A, CXorf38, DAAM1, DCAF8, DCC, DCTD, DDT, DDX28, DDX54, DDX56, DECR1, DEDD2, DEF8, DEGS1, DEPDC1, DFFA, DGCR8, DICER1, DKC1, DLD, DLX6, DNAJC12, DNM1, DPAGT1, DPF3, DPYSL2, DRAM1, DSC2, DSE, DTL, DTWD1, DUSP3, DYNC1LI2, DYNLT3, EDEM1, EDF1, EEF1D, EHD1, EID1, EID2, EIF2S3, EIF4E2, EIF5B, EMC9, ENPP2, ENTPD4, EPHX1, EPS8, ERBB2, ERCC3, ERCC5, ERMP1, ERO1A, ERP44, ETFA, ETV5, EZH2, F11R, F12, FADD, FADS1, FAF2, FAM162A, FAM53C, FANCI, FBL, FBXO41, FDPS, FERMT1, FGD1, FGF11, FH, FNDC3B, FOXD1, FOXO4, FSAF1, FURIN, FUT9, FXN, FYN, GABRA2, GADD45A, GALK1, GALNT11, GALNT2, GDNF, GGCX, GINS1, GIPC1, GLRB, GLRX, GLYCTK, GMPPA, GNB4, GOLM1, GON4L, GPNMB, GRK3, GSTO1, GTF2I, GTF3C1, GUK1, GULP1, H2AC4, H2AX, HAS2, HDAC10, HDAC2, HEG1, HES1, HIF1A, HLA-E, HM13, HMGB1, HMGN4, HMMR, HMOX1, HNRNPA2B1, HNRNPD, HNRNPU, HOOK2, HPCAL1, HPS1, HSD17B6, HSP90AA1, HSPA9, ICAM3, IFRD2, IGF2BP3, IGFBP5, IGSF3, IL13RA1, IL1RAPL1, IL27RA, IMMT, IMPA1, IMPA2, INCENP, IP6K2, IQCB1, IQGAP3, IRF3, IRX5, ITM2B, ITPR2, IVD, JTB, KAT6B, KCNK1, KCTD3, KDM2A, KIF11, KIF22, KIF5B, KIFBP, KLF4, KLF5, KLF6, KLHL20, KLHL24, KSR1, KTN1, LAMP2, LCP1, LDB1, LDLRAD4, LGMN, LIFR, LMO4, LPCAT4, LPIN2, LSM10, LUC7L, LUZP1, LY96, M6PR, MAD2L1, MAFG, MAL, MAP1S, MAPK14, MAPK8IP1, MARCKS, MAT2B, MBD1, MBP, MCM6, MDFIC, MDH1, MDP1, MED1, MED13, MERTK, MICAL1, MLLT11, MMD, MMP2, MPHOSPH6, MPZL1, MR1, MSH5, MSL2, MT1G, MTF2, MTHFD1, MTRR, MVK, MXD4, MYBL1, MYH10, N4BP1, NCBP1, NCOA7, NCSTN, NDE1, NDUFA11, NDUFA9, NDUFB5, NF1, NFATC2IP, NFE2L1, NHEJ1, NHP2, NME2, NOAZFP, NOL7, NOP56, NOTCH4, NPEPL1, NR4A3, NRF1, NRIP1, NSMAF, NT5DC2, NT5E, NUCB2, NUMA1, NUP58, NUP88, NUTF2, OBSCN, OFD1, OPHN1, ORC5, OSBPL3, OSMR, P2RX4, PARP3, PCBP4, PCDHB15, PCM1, PDCD5, PDGFRA, PDK1, PDP1, PERP, PFKFB2, PFKP, PHF1, PHF3, PHF5A, PIF1, PIK3AP1, PIK3CD, PIK3R2, PINX1, PLAA, PLAAT4, PLK4, PLXNC1, POFUT2, POLA2, POLD1, POLD3, POLR1G, PPOX, PPP2R5A, PPRC1, PRDX2, PRDX3, PRKAG1, PRKAR2B, PRKCA, PRKCZ, PRNP, PRRC2C, PRSS23, PRSS35, PSAT1, PSD3, PSME4, PSMF1, PSMG1, PYGB, QDPR, RAB12, RAB22A, RAB2A, RAB33A, RAB3IL1, RABEP1, RAD51AP1, RAI14, RAMP1, RARRES1, RASGRP1, RBIS, RBKS, RBM5, RBPMS, RECK, REEP1, REEP4, RELA, REV1, RFC2, RFC5, RHOF, RHOT1, RIPOR2, RNF111, RNF14, RNF25, RPA2, RPL14, RPL18, RPL28, RPL30, RPL7, RPN1, RPS27L, RPS4X, RPS6KA4, RPS6KA5, RPS6KB2, RPS6KC1, RTN4, RWDD4, RXRB, S100A1, SAP18, SAR1B, SASH1, SCD, SCIN, SCO2, SDHB, SEC22B, SENP5, SERP1, SERPINB8, SERPINE2, SERPINI1, SF3B3, SGPL1, SGSH, SH2D5, SIAH2, SIK3, SLC12A6, SLC1A3, SLC20A1, SLC20A2, SLC25A12, SLC25A13, SLC25A27, SLC26A2, SLC2A4, SLC31A1, SLC35G2, SLC39A1, SLC39A6, SLC3A2, SLC7A11, SLC7A6, SLC9A1, SLCO4A1, SMAD3, SMARCA1, SMARCA5, SMARCD2, SMC3, SMC5, SMG1, SMIM14, SNAP23, SNRPD1, SOCS3, SOS2, SP1, SPARC, SPEN, SPMIP6, SRA1, SRGN, SRPX, SSNA1, SSRP1, SSX1, ST13, STAT5B, STC1, STK11, SYNCRIP, TAF1, TAF11, TANGO6, TBC1D9, TBCC, TBL1XR1, TCF12, TCF7L2, TCN2, TEAD2, TECR, TEP1, TET3, TEX2, TFPI2, TGFBR2, THBS4, TIA1, TIAM2, TLE3, TLE5, TLK1, TM4SF1, TMEM109, TMEM144, TMEM160, TMEM80, TMSB10, TMSB15A, TMT1A, TMTC4, TNFAIP3, TNFAIP8, TNFSF10, TNFSF13, TNFSF9, TNPO1, TOMM5, TOMM70, TOP2A, TP53, TP53BP2, TPM4, TPPP, TRIB1, TRIM2, TRIM45, TRMO, TRNP1, TSC22D2, TSFM, TSPAN9, TUBB3, TUBB6, TUBG1, TXNRD1, TYSND1, UBC, UBE2G2, UBE2S, UBL3, UBQLN4, UIMC1, UQCRH, URGCP, USP4, VAMP1, VCAN, VCL, VPS13C, VPS13D, WASL, WDHD1, WDR1, WDR47, WHAMM, WHR1, WLS, WWC1, XPO1, XPR1, XRCC5, YPEL1, ZBTB11, ZBTB7B, ZDHHC11, ZFP36, ZFP36L1, ZMAT3, ZMYND8, ZNF207, ZNF22, ZNF438, ZNF443, ZNF502, ZNF703

Column: NIHMS882515-supplement-Supp_Table_4.xlsx-GSEA_Genesets_Analyzed-SLC25A39
Caption: to annotate differentially enriched biological pathways (Fig. 2b, c, Extended Data Fig. 4, and **Supplementary Table 4a–f**)
Genes (606): ABCA3, ABCB10, ABHD11, ABHD2, ABL1, ABL2, ACAD8, ACADM, ACSBG1, ACVR1B, ACYP1, ADAM17, ADAMTS18, ADK, AGL, AIFM1, AKAP13, AKAP19, AKR1A1, ALG12, AMOTL2, ANAPC1, ANAPC15, ANKZF1, ANXA5, AP1G2, APBB1, APC, APOC1, APOL2, APOOL, ARHGAP18, ARHGDIA, ARID1A, ARID5B, ARL4D, ARPC4, ARSA, ATG12, ATG7, ATP2B4, ATP5PF, ATP6V1B2, AUTS2, AVL9, BAG4, BAMBI, BARD1, BCKDHA, BCL10, BCL11A, BCLAF1, BLCAP, BPGM, BPNT1, BPTF, BRCA1, BTG2, CA12, CA5B, CACNA2D1, CADM1, CAMKK2, CAND2, CBS, CCDC47, CCN1, CCN2, CCNA2, CCNB1, CCND3, CCNE2, CCNG1, CCT6A, CD33, CDC14A, CDC42EP4, CDC6, CDCA8, CDH2, CDH3, CDKN1C, CDKN2D, CDV3, CEBPB, CELSR2, CEP83, CFAP20, CHSY1, CIBAR1, CISH, CITED1, CKLF, CLDN7, CLMN, CLTC, CNBD2, COBL, COG3, COL11A1, COL4A6, COPS5, COPS7A, COPZ2, CORO2B, COX17, COX6A1, COX7B, CPEB4, CPSF4, CR1L, CRABP2, CTDSP2, CTDSPL2, CTSO, CUTC, CXADR, CXCR4, CYLD, CYP1B1, CYRIA, DAP, DARS1, DCAF7, DCAF8, DDB1, DDB2, DDR2, DDX11, DDX19A, DDX49, DENND2D, DEPTOR, DHCR7, DHX36, DHX8, DIDO1, DLC1, DLGAP5, DLX5, DNA2, DNM3, DNMBP, DOP1A, DPF2, DRG2, DSE, DSG2, DUSP5, E2F1, E2F3, ECI1, EFHD2, EGLN2, EID1, EIF2B3, EIF4EBP1, EIF4ENIF1, ELFN1, ELMOD2, ELP2, EMC2, ENDOD1, ENO3, ENSA, EPB41L4B, EPN1, ERC1, ERCC6L, ERGIC2, ERLIN2, ERN1, ERO1A, ETF1, EVL, EXOC5, EXOG, EXOSC5, F3, FAM151B, FAM3C, FANCI, FARS2, FBP1, FDPS, FHL1, FIBIN, FIRRM, FKBP4, FKBP9, FNDC4, FOS, FRAT2, FRZB, FSTL1, FUOM, FYB1, FZD5, G3BP1, GABARAPL1, GABPA, GABPB2, GADD45A, GALNT1, GAS6, GBA1, GBE1, GCLC, GDF10, GDNF, GET1, GIGYF1, GINS2, GLMN, GNE, GNG12, GNL3, GOLM1, GPAM, GPRASP1, GPX3, GRB2, GSAP, GSN, GTF2E1, GTF2F1, GTF3C6, H2AC20, H2AZ1, HADH, HAUS8, HBP1, HDAC1, HDDC2, HK2, HLA-DPA1, HMGB1, HMGB2, HMGCS1, HMMR, HMOX1, HNRNPH3, HOMER3, HSPA5, HSPD1, HSPG2, ICAM1, ICAM2, IFFO2, IFI35, IFT70A, IGF1R, IKBKB, IKBKE, IL17RB, IMPA1, INPPL1, IPO5, IRF1, IRF4, IRS2, ITGA4, ITGA6, ITGB5, JAG1, KAT6A, KCNMB3, KCNS3, KDM4B, KHK, KIF20B, KIF4A, KNL1, KRT18, LAMA1, LARP4, LEF1, LEPR, LIF, LIMD1, LIMK1, LMAN2L, LMNB2, LOXL2, LRCH1, LRIG1, LRR1, LRRC42, MAD2L2, MAG, MAL, MAN1C1, MAN2B2, MAP3K2, MAP7D1, MAPK8IP3, MAPKAPK3, MBTPS2, MCAM, MCFD2, MCM2, MCM5, MDH2, MDM4, ME3, MED11, MED13L, MELK, METTL21A, METTL6, MFAP2, MFSD11, MFSD2A, MIF, MKKS, MKNK2, MLEC, MMP2, MNT, MOBP, MPHOSPH6, MPZ, MRPL37, MSANTD3, MSMO1, MSRB3, MT1E, MT2A, MT3, MTCL1, MTF1, MTHFD2, MTMR3, MXI1, MYO1C, MYO6, MYOT, MYRF, NADSYN1, NAP1L1, NASP, NAV3, NCOA6, NDC80, NDUFA6, NDUFB4, NECTIN2, NFE2L1, NFIX, NFKBIL1, NINJ2, NIPSNAP2, NKX3-1, NMB, NMT1, NOP58, NR1D2, NR2F2, NR4A3, NRP1, NRP2, NTAN1, NTAQ1, NUDT11, NUDT21, NUMA1, NUP37, OGFOD2, OGFR, OPA1, OPHN1, OPRD1, OTUD5, P2RX7, P3H4, P4HA1, PACC1, PALLD, PARK7, PARP14, PAWR, PCDH10, PCDH9, PCNA, PCSK6, PCYOX1, PDE3A, PDE6B, PDK1, PDP2, PDSS1, PEX10, PGD, PHC1, PHF5A, PIERCE1, PIK3CA, PIK3R3, PINK1, PLD3, PNPT1, POLD1, POLD2, POLE3, POLR3GL, POP1, PPCDC, PPIL1, PPP1R16B, PPP2R2A, PPP2R2C, PPP2R5B, PRADC1, PREX1, PRICKLE1, PRKCD, PRKCI, PRMT5, PRPS2, PSMA6, PSMC5, PSMD6, PSME1, PTGDS, PTPN21, PTPRZ1, PTS, PUM3, RAB38, RAB3B, RAB40C, RABIF, RALBP1, RAP1B, RAP1GDS1, RASAL2, RBKS, RBM14, RC3H2, RCOR1, RELA, RFC3, RFFL, RGL1, RGS2, RHOT2, RIPOR2, RLIG1, RNF135, RNF144B, RPA1, RPL23A, RPL29, RPL7A, RPLP1, RPS27A, RRAGC, RRAGD, RSRC2, RUSC1, S100A13, S100A4, S1PR5, SAC3D1, SAMD4A, SCRN3, SDF2L1, SEC11C, SEC62, SF3A3, SF3B2, SGCE, SH3BGRL3, SHFL, SHISA5, SHMT1, SIM2, SIRT2, SIRT5, SIVA1, SLC10A3, SLC12A6, SLC16A3, SLC1A1, SLC25A1, SLC25A13, SLC25A15, SLC25A16, SLC25A29, SLC2A3, SLC30A1, SLC35E3, SLC37A4, SLC43A1, SLC4A1AP, SLC7A1, SLPI, SMAD7, SMARCA5, SMARCD3, SMARCE1, SMC5, SMPDL3B, SNRPB, SNRPD1, SNRPE, SNW1, SOCS3, SOCS6, SOD1, SPAST, SPON1, SPP1, SPTAN1, SQLE, SQSTM1, SREBF1, SRSF9, SSX2IP, STAP2, STK10, STK36, STK4, STMN1, STOX2, STRIP2, SYNGR1, SYTL4, TAF12, TAF4, TANC2, TAP1, TAPBP, TCF3, TDG, TEAD4, TFAP2A, TFPT, TGIF1, TGOLN2, TGS1, THEMIS2, TIMM17B, TIMM29, TJP2, TK1, TLE4, TLK1, TLR2, TM4SF1, TMEM131, TMEM43, TMEM45A, TNFAIP3, TNFRSF10B, TNPO1, TOM1, TOX, TPP1, TPR, TPST1, TRIM14, TRIM39, TRIP6, TRMT10B, TSC22D3, TSPAN8, TSPO, TST, TTC7A, TUT1, TWF1, UACA, UBA2, UBA7, UBE2H, UBE2J1, UFSP2, UNG, UQCRC1, UROS, USP1, USP18, VDR, VPS29, VPS45, WDR46, WDR82, WSB1, WWTR1, YAF2, YPEL3, ZBTB10, ZBTB14, ZBTB8A, ZC3H14, ZFP36L2, ZFP69B, ZIC1, ZMIZ2, ZNF260, ZNF391, ZSCAN32, ZSWIM7, ZW10, ZWINT

Column: NIHMS882515-supplement-Supp_Table_4.xlsx-GSEA_Genesets_Analyzed-COX8A
Caption: to annotate differentially enriched biological pathways (Fig. 2b, c, Extended Data Fig. 4, and **Supplementary Table 4a–f**)
Genes (608): ABCB10, ABCB9, ABCC10, ABCD3, ACAA2, ACOT7, ACOX3, ACTR1A, ADAR, ADAT1, ADCY6, ADD2, ADD3, ADIPOR2, ADK, AGFG1, AKT1, ALCAM, ALDH5A1, ALDH6A1, ANAPC7, ANG, ANGPT1, ANKRD40, ANLN, ANP32E, APBA1, APBB1, APBB2, ARHGAP1, ARID5A, ARL10, ARL16, ARSB, ASB11, ASNS, ASPA, ASPH, ASS1, ASXL2, ATF1, ATF6, ATP1A1, ATP7A, ATXN10, ATXN3, AUH, B4GALT6, B4GALT7, BCL10, BCL11A, BCLAF1, BIRC3, BIVM, BLM, BNIP3L, BRD1, BTBD1, BTBD6, BTG2, BUB3, BUD31, C11orf96, C5orf24, CA2, CACFD1, CACNB1, CAD, CAPZA2, CASP10, CASP6, CAV2, CBS, CBX4, CCDC93, CCN2, CCND1, CCNE2, CCNG2, CD200, CD70, CD81, CD9, CDC14B, CDC25A, CDC37L1, CDCA8, CDH1, CDH11, CDIN1, CDK2, CDS2, CEBPG, CENPO, CENPV, CFLAR, CISH, CIZ1, CKAP2, CMPK2, CNOT7, CNOT8, COL5A2, CPEB4, CPVL, CRCP, CRTAP, CRYM, CSE1L, CSNK1A1, CTBS, CUEDC2, CYB5R1, CYB5R3, DAPK3, DAZAP1, DAZAP2, DCAF16, DCC, DCTD, DCTN4, DDX17, DDX3X, DEDD2, DENND6A, DGCR2, DGKE, DHFR, DHX8, DHX9, DKC1, DLG5, DNAJA4, DNAJB2, DNAJB6, DNAJC1, DNAJC19, DNAJC4, DOK3, DONSON, DPM2, DPY19L4, DUSP1, DUSP12, DUSP6, ECE1, EDA, EDC4, EDF1, EDIL3, EFNB1, EFNB3, EHD1, EHD3, EIF2AK3, EIF5A, ELFN2, ELOVL2, ELP1, EMP1, ENO2, ENPP2, ENPP3, ENSA, EPHA7, EPS15L1, ERCC2, ERF, ERP29, ETF1, EXOSC4, FABP7, FADD, FADS1, FADS3, FAM111A, FAM131B, FAM13A, FAM161A, FAM162A, FANCA, FANCC, FBXW11, FBXW7, FGF12, FGFR4, FKBP3, FKBP4, FLNA, FOS, FOXJ3, FOXM1, FRZB, FSTL1, FTL, FUNDC1, FURIN, GAA, GAL, GAS6, GBP1, GCSH, GJB2, GLG1, GLO1, GMPS, GNA13, GNB1, GOSR2, GPD1, GPNMB, GPR176, GSTA1, GSTCD, GTF2E2, H2AZ2, HAS2, HBE1, HDAC10, HDAC4, HDAC5, HDAC6, HERC5, HEY1, HFE, HIP1R, HIPK1, HMGB2, HNRNPD, HRAS, HRK, HSPA4L, HSPB1, HSPE1, HYAL2, ID3, IER2, IER3IP1, IFI35, IFIH1, IGSF3, IKBKB, IKBKE, IL13RA1, IL7R, ILF3, IMP3, IRF1, IRF2, IRS1, ITGAV, ITGB1, ITPKA, ITPR1, JARID2, JPT1, JUN, JUNB, KALRN, KAT2B, KCNMB4, KDELR2, KDM2A, KHDRBS1, KIAA0319L, KIAA2013, KIF15, KIF2A, KIF4A, KLHL21, KLHL9, KPTN, LAMP2, LANCL1, LBH, LCP1, LIMK2, LIN7A, LIN9, LIPA, LLGL2, LMBRD2, LMNB1, LOXL2, LPCAT1, LPL, LRBA, LRRC49, LRRFIP1, LSM4, LSR, LTBP4, LYRM1, MAF1, MAP2K7, MAP3K7, MAP3K8, MAP4K2, MAPK12, MARCKS, MBNL3, MCM7, ME2, MED12, MED24, MED6, MEST, MFSD2A, MICAL3, MID1, MINK1, MIPEP, MKI67, MKNK2, MND1, MORC4, MRGBP, MTA1, MTCL1, MTHFD1, MTHFS, MTMR2, MXRA7, MYBL1, MYH10, MYL12B, MYL6B, MYO6, MZT1, NAAA, NAGPA, NAP1L1, NAPB, NBPF1, NCK2, NCOA7, NDE1, NDUFC1, NDUFS3, NDUFS7, NEDD4, NET1, NFAT5, NFKB2, NMT2, NOSIP, NPC1, NR4A3, NR5A2, NRCAM, NRG4, NRIP1, NRL, NSDHL, NT5E, NTHL1, NUCB1, NUP107, NUP210, NUSAP1, NYNRIN, OAZ1, ODC1, OIP5, OLIG2, OPRD1, ORC6, OSBPL2, OSCP1, OSR1, OSTF1, OTUB2, P4HTM, PAICS, PAK1, PALLD, PCLAF, PCNT, PDE3B, PDGFC, PDIA6, PDK1, PDLIM4, PDXK, PEX1, PEX12, PFDN5, PGF, PGM2L1, PHLDA1, PHLPP2, PHTF2, PIDD1, PIGC, PIGU, PIGZ, PIK3CB, PIK3CD, PIK3IP1, PIK3R1, PIP5K1C, PKP4, PLD2, PLEKHB2, PLK4, PLXNB2, PML, PNMA2, POLR3K, PORCN, PPARD, PPM1A, PPOX, PPP1R14C, PPP2R5C, PPP2R5E, PRDX1, PRDX2, PRDX5, PRKCE, PRKD1, PRKX, PRMT5, PSIP1, PSMB6, PSMC4, PSMC5, PSMD3, PTAR1, PTPN18, PTPN2, PUM3, QSER1, RAB11FIP3, RAB11FIP5, RAB24, RAB2A, RAB35, RACGAP1, RAD1, RAD51, RALGDS, RARA, RBM14, RBM15, RBM4, RBM6, RBMX, RBPJ, RBX1, RECK, RELA, RESF1, REV3L, RFC3, RFC4, RGS16, RHPN2, RNMT, RPA2, RPL13, RPL18A, RPL23, RPL31, RPL8, RPS9, RYBP, SARAF, SAT2, SCD, SDHA, SDHB, SEC24D, SEL1L, SELENOW, SFPQ, SFXN1, SGCB, SGSM3, SH3PXD2A, SHC4, SHMT2, SIK1, SIN3B, SIRT1, SIRT2, SLC10A3, SLC12A7, SLC1A1, SLC1A4, SLC24A1, SLC25A13, SLC25A22, SLC25A5, SLC2A4, SLC35H1, SLC36A1, SLC40A1, SLC4A7, SMAD7, SMARCA2, SMARCA4, SMARCA5, SMARCC1, SMARCD1, SMC4, SMG1, SMG7, SMIM7, SMURF2, SMYD5, SNAPIN, SNTA1, SNX24, SOX8, SP4, SPATA13, SPCS1, SPON2, SPTBN1, SRSF5, ST3GAL5, STAMBP, STAT1, STK3, STON1, SULF2, SUMF1, SUMO2, SUPT6H, SWAP70, SYAP1, TACC1, TAF1, TAF13, TAF6, TALDO1, TAPBP, TATDN2, TBC1D5, TENT5A, TFRC, TGFB3, TGIF1, TIMP3, TLE1, TLR6, TMED10, TMEM116, TMEM128, TMEM170A, TMOD2, TMX4, TNFRSF11A, TNFRSF21, TNFSF13, TP53RK, TP73, TPMT, TPP1, TPPP, TPST2, TPT1, TRA2A, TRIB1, TRIM11, TRIM13, TRIM22, TRIM27, TRNT1, TSPAN3, TSPO, TUBB, TUBB2B, TUBB3, TWSG1, U2SURP, UBE2A, UBE2K, UBE2L3, UBE2Z, UGCG, UQCC3, USP34, USP9X, VCL, VIM, VRK1, WASF1, WASHC4, YAP1, YBX3, YWHAZ, YY1AP1, ZBTB7A, ZFP62, ZFYVE16, ZIC1, ZNF185, ZNF329, ZNF573, ZNF589, ZNF593, ZNF626, ZNF639, ZNF7, ZNF785, ZW10

Column: NIHMS882515-supplement-Supp_Table_4.xlsx-GSEA_Genesets_Analyzed-NDUFA3
Caption: to annotate differentially enriched biological pathways (Fig. 2b, c, Extended Data Fig. 4, and **Supplementary Table 4a–f**)
Genes (602): AATF, ACACB, ACADM, ACAN, ACOT7, ACTL8, ACTR1B, ACVR1B, ADAM19, ADCY7, ADD3, ADIPOR1, ADSS2, AFTPH, AHCY, AIMP1, AKAP1, ALDH4A1, ALDH5A1, ALDOA, AMD1, AMIGO2, ANAPC5, ANG, ANGEL2, ANGPT1, ANKRD10, ANXA2, API5, APOBEC3B, APOC2, ARB2A, ARHGAP27, ARHGAP32, ARID1A, ARL5A, ARL6IP1, ARPC1A, ARPC5, ARSL, ASF1A, ASPH, ATF3, ATF4, ATF5, ATP10B, ATP6V0B, ATP6V0C, ATP6V0D1, ATXN1, ATXN3, B4GALNT4, BBLN, BCKDHB, BCL2, BCOR, BLM, BMP2, BNIP3L, BPGM, BPNT2, BRCA1, BST2, BTBD3, BUB1B, C9orf72, CA14, CA2, CALM2, CALU, CASP3, CAST, CBFB, CBR1, CBX5, CBX6, CCDC186, CCN2, CCT5, CD302, CD82, CDC25B, CDCA3, CDK1, CDK11A, CDK4, CDK5RAP2, CDKAL1, CDKN1A, CDKN1B, CDKN2D, CELF1, CENPF, CENPM, CENPU, CEP135, CEP85, CERS5, CES2, CGAS, CHCHD7, CHD1, CHML, CHMP2A, CHRDL1, CHRNA10, CHST3, CILK1, CIRSR, CKAP2, CLCN3, CLMB, CLTA, CMTM7, CNBP, COCH, COL16A1, COL27A1, COL9A1, COPS2, COPS6, COX4I1, CPEB3, CPED1, CPM, CPT1A, CPT1B, CRYBB2, CSGALNACT1, CTC1, CTDSP1, CTSC, CTSF, CUL1, CYP2J2, CYP51A1, DAAM1, DACT1, DAP, DAPK3, DBNDD1, DCK, DCUN1D5, DDIT3, DDX39A, DDX52, DFFA, DGKD, DHODH, DICER1, DIP2A, DLGAP5, DNAJB1, DNAJB4, DNAJB5, DNALI1, DONSON, DPF2, DPYSL3, DTYMK, DUSP6, DUSP9, E2F7, E4F1, EDF1, EFHC1, EGLN1, EGLN3, EIF1, EIF4G1, EIF5A, EIF5B, ELF1, ELOVL1, ELP1, EME1, EML2, EMP3, EPHA3, ESD, EXOSC7, EZH2, FABP5, FADD, FADS1, FADS2, FAM174A, FANCG, FASTKD4, FAT1, FBN2, FBP1, FBXO38, FBXW11, FCRLB, FGD1, FGD6, FGFR1, FKBP9, FKBPL, FNBP4, FNTA, FNTB, FOXC1, FREM1, FYB1, GAL3ST1, GALNT1, GBP2, GCNT2, GET4, GFPT2, GFUS, GM2A, GMDS, GMNN, GMPS, GNAS, GNPDA1, GOLM1, GOLPH3, GPALPP1, GPR137B, GPSM2, GRK6, GSK3B, GSTK1, GTF2A2, GTF2E1, GTF2F1, GTF2F2, H2AX, H2BC12, H2BC13, H2BC21, HAS3, HAT1, HDAC11, HDAC9, HELLS, HEXA, HLF, HM13, HMGB3, HNRNPC, HNRNPD, HOMER1, HPRT1, HRK, HSCB, HSP90B1, HSPA1A, HSPA8, IER2, IFIT1, IGBP1, IKBKG, IL4R, IMPDH1, INTS6, IPO5, IQCE, IRS1, ISG15, ISOC2, ITGB1, ITPR3, KANK1, KAT2B, KATNA1, KCNS3, KCTD11, KIAA1671, KIF11, KIF21A, KLF10, KLF12, KLHL22, KPNA2, LAMA2, LAMA4, LCP1, LDOC1, LETM1, LIME1, LIMK2, LITAF, LNPK, LRP2, LRRC23, LY6E, LYN, MAL, MAP1LC3B, MAP3K20, MAP4K1, MAP4K3, MAPK1, MAPK11, MAPRE2, MARCKS, MARK2, MBNL2, MCM2, MED12, MET, MIB2, MID1, MID1IP1, MINPP1, MIOS, MIPEP, MKKS, MLF2, MLST8, MOSPD1, MPDZ, MRPL4, MRPS30, MRPS31, MT1A, MT1E, MTCL1, MTMR2, MTNAP1, MTSS1, MXRA8, MYBL2, MYC, MYCBP, MYH9, MYLIP, N4BP1, NAE1, NBL1, NCAPD2, NCAPG, NCOA1, NCOA6, NDFIP2, NDST1, NDUFAF1, NDUFAF4, NDUFB5, NDUFB8, NDUFS7, NDUFS8, NDUFV3, NFIA, NGFR, NKX3-2, NMT2, NOP56, NR2F6, NR5A2, NRCAM, NRN1, NRP2, NUF2, OSBPL10, OSTF1, PAK2, PALLD, PAQR7, PARP1, PARP9, PBX3, PBXIP1, PC, PCDH11X, PCOLCE, PDE4DIP, PDE9A, PDGFRA, PDIA3, PDK2, PDK4, PDLIM1, PDLIM2, PDLIM7, PEBP1, PEMT, PHF12, PHLDA1, PHLDA3, PIAS3, PIGA, PIGY, PIK3CD, PIK3R1, PLCL1, PLEKHG4, PLK3, PLTP, PMVK, POLK, POLR1D, PPAN, PPIH, PPM1D, PPP1CC, PPP1R15B, PPP2R5D, PQBP1, PRKAB1, PRMT1, PRRC2B, PSMC4, PSMC5, PTPA, PTPN18, PUM2, PWP1, QPCTL, RAD51C, RANBP2, RANBP6, RAPGEF4, RB1, RBFOX2, RCBTB2, RDH5, RELA, RFC4, RFC5, RGP1, RGPD5, RHOB, RIF1, RIN3, RND3, RNGTT, RNH1, RPA3, RPL10, RPL13, RPL32, RPL7A, RPL9, RPS15, RPS6KA3, RPS6KB1, RPS9, RRAGD, RRM1, RRP1, RRP9, RUBCN, S1PR2, SATB2, SCML1, SCRN1, SDC1, SDSL, SEC22A, SEC22B, SELENOP, SEMA3B, SEMA4C, SERGEF, SERP1, SESN3, SETD4, SETD5, SFXN2, SGPL1, SH3PXD2B, SHOX2, SKP1, SLAMF9, SLC25A12, SLC25A22, SLC2A1, SLC30A1, SLC30A4, SLC31A2, SLC39A8, SLC44A2, SLC4A11, SLC7A1, SLC7A2, SLCO5A1, SLIT1, SMARCA1, SMARCA2, SMARCC2, SMARCD1, SMCHD1, SMIM14, SMURF2, SNAP23, SNX16, SNX8, SOD2, SORD, SORT1, SPARC, SPON2, SPP1, SPTBN2, SPTLC1, SRF, SRPX, SRSF6, ST3GAL4, ST3GAL6, ST6GALNAC3, STARD10, STAT3, STK4, STMN1, STS, STX3, SUB1, SUCLA2, SYNM, SYNRG, TAF4B, TAF5, TANK, TAX1BP3, TBC1D4, TBCB, TBP, TCERG1, TCF12, TCF19, TCF7L2, TEF, TFPI2, TGM4, TIAM1, TIMM10B, TIMM17A, TIMM9, TIMP1, TIPIN, TKT, TMBIM4, TMEFF1, TMEM126A, TMEM132A, TMEM147, TMEM263, TMEM267, TMEM63A, TMPO, TNFRSF21, TNIP2, TOMM22, TOPBP1, TP53, TPD52, TPM2, TPR, TRAF2, TRAIP, TRAM2, TRIM2, TSPO, TUBG1, TULP3, TUSC3, TXNL4A, UBALD1, UBB, UBE2H, UBE2N, UBL5, UCHL1, UQCR11, USP10, USP54, VAMP8, VCAN, VCP, VDAC1, VDAC3, WASHC4, WEE1, WTAP, XPR1, YBX3, YIPF6, YWHAB, ZFAND5, ZFP1, ZFP36L1, ZFYVE21, ZHX2, ZNF106, ZNF331, ZNF350, ZNF443, ZNF532, ZNF584, ZNF593, ZNF641, ZNF709, ZNF821, ZNF93, ZXDC
